Paper: PMC3565452
Source: Rummagene, which extracts columns of genes from supplementary tables. Genes are given as human symbols even where the study used another organism, and not in the table's order.

Column: apt0037-0383-sd2.docx-0-Gene
Caption: Table S2. Selected results from case-control studies on diet-susceptibility gene polymorphisms in relation to colorectal cancer
Genes (13): APC, CYP1A1, CYP2E1, EPHX1, ERCC2, GSTM1, GSTP1, GSTT1, NQO1, PPARA, VDR, XRCC1, XRCC3

Column: apt0037-0383-sd1.docx-0-Gene
Caption: Results from prospective, population-based studies on diet-gene interactions in relation to colorectal cancer
Genes (17): ABCB1, ABCC2, ABCG2, ALOX15, GSTM1, GSTP1, GSTT1, HMOX1, IL10, MGMT, NAT1, NAT2, PLA2G2A, PLA2G4A, PPARG, PTGS1, VDR
